Paper: PMC3680184
Source: Rummagene, which extracts columns of genes from supplementary tables. Genes are given as human symbols even where the study used another organism, and not in the table's order.

Column: 2045-8118-10-20.nxml--Gene_name
Caption: The mean RLS/WED Severity score on the International RLS Study Group (IRLSSG) scale was **3**  CSF proteins showing at least a two-fold difference in expression between RLS/WED and control subjectsAPOA1AGPGCPTGDSCST3HBB
Genes (6): PTGDS HBB ATP5MK APOA1 CST3 GC
